Paper: PMC4263464
Gene lists read by software from the paper's tables and supplementary files (Rummagene). Names were converted to human gene symbols, whatever the organism studied; row order is not kept.

Column: cin-suppl.4-2014-073.nxml--GENE_SYMBOL
Caption: GeneGO, we identified therapeutic drug targets for eight of the top genes identified, see **Table 4**  Therapeutic drug target for top genesERBB2 & EGFRCDK1 & CDK2EGFRPRKCDESR1CDK1IKBKBCDK2BCL2L1ERBB2
Genes (8): BCL2L1 ERBB2 CDK2 IKBKB EGFR PRKCD CDK1 ESR1
